Gene lists read by software from the paper's tables and supplementary files (Rummagene). Names were converted to human gene symbols, whatever the organism studied; row order is not kept.

Genes (6): GAPDH, GUSB, ST3GAL1, TGFB1, UBC, VASN
Column: IJC-144-1996-s001.doc-10-Name
Caption: integrated peak areas from all of the identified O‐glycoforms shown in Supporting Information Table **S1**  Figure S1: Western blot and RT‐PCR analysis of expression level of ST3Gal1. (a) Western blot analysis of ST3Gal1 expression level in several breast cancer cell lines. (b) RT‐QPCR analysis of mRNA levels of ST3Gal1 upon stable overexpression of shST3Gal1 (Left panel) and transiently transfected siRNA of ST3Gal1 in MCF7. Figure S2: Effects of ST3Gal1 silencing on MCF7 and ASB‐634 on xenograft tumor. (a) Gross appearance of MCF7/pVoid, MCF7/shST3Gal1 xenograft tumor and surrounding tissues, (b) ASB‐634/pVoid, ASB634/shST3Gal1 xenograft tumor profile, (c) cross‐section and (d) blood vessels density in the harvested tumor, as identified by IHC staining with anti‐mouse CD31 antibody. The DAB‐positive areas were quantified using MetaMorph 4.6 software (lower panel). Figure S3: Tandem mass spectra of indicated sialylated O‐glycans from sVASN. The m/z of precursor ions used for generation of MS/MS spectra are shown in the upper right corner of each sub‐figure. Peaks assignment for the fragment ions are highlighted with blue arrows and the neural loss of CH3OH (−32) from specific fragment ions are indicated with red arrows. Figure S4: Proliferation of MCF/pVoid and MCF/shST3Gal1 with or without overexpression of VASN were monitored using the xCELLigence Real Time Cell analysis instrument. Figure S5: Luminex immunosandwish assay of TGF‐β1 binding to VASN coated bead, with or without the presence of anti‐VASN. Data are represented as mean (SD). Data are analyzed by Student's t‐test. *** p < 0.001 Figure S6: RT‐PCR analysis of angiogenesis related genes from HUVEC incubated for 3 h with 1 ng/ml TGF‐β1. Data are represented as mean (SD). Data are analyzed by Student's t‐test. *** p < 0.001 Figure S7: Western blot analysis the treatment of HUVEC with CM from VASN expression in MCF7/pVoid and MCF7/shST3Gal1 in the presence of TGF‐β1 for 1 h, GAPDH was used as control. Figure S8: VASN were treated with glycosidase and incubated with TGF‐β1 coated bead for 1 h. After removed of TGF‐β1 coated bead, the remaining VASN was analysis by Western blot analysis. Figure S9: Expression levels of ST3GAL1 in different grade. Gene expression level was determined by RT‐PCR. Each scatter dot represents the value of minus delta threshold cycle (‐ΔCt) normalized to the average of 3 internal controls: GAPDH, GUSB and UBC. Supplementary Table S1: Summary of identified O‐glycoforms from sVASN using LC–MS/MS analysis. Supplementary Table S2. Univariate and multivariable Cox proportional regression analysis of mRNA expression and breast cancer recurrence. Supplementary Table S3: qPCR primers  Click here for additional data file

Paper: PMC6590135
